Source: Rummagene, which extracts columns of genes from supplementary tables. Genes are given as human symbols even where the study used another organism, and not in the table's order.

Genes (100): ACTC1, ANLN, ANXA3, ARMCX1, ARMCX2, ASNS, ATP1B3, BCAT1, BEX1, BEX2, BEX4, C12orf75, CCNB1, CCNB2, CDC20, CDCA7, CDK1, COL1A2, CRISPLD1, CTHRC1, DLGAP5, DLK1, DPYSL3, ECT2, EPCAM, ESRP1, FAR1, FBN2, FGF13, FZD7, GALNT7, GINS1, GJA1, GPC3, GPX8, GSTP1, GULP1, HACD1, HDGFL3, HEPH, HK1, IGF2BP3, KIF20A, KRT19, LAMA1, LAMB1, LDHB, LIN28A, LIN28B, LRRC1, LRRN1, MAD2L1, MAP1B, MARCKSL1, MLLT11, MTHFD2, NAP1L3, NDN, OLFML3, ORC6, PFKP, PITX2, PKIB, PMAIP1, PNMA8A, PODXL, PROM1, PTN, PTPN13, PTPRZ1, RAB34, RACGAP1, ROBO1, RRM2, SACS, SCRN1, SERPINE2, SLC25A24, SLC25A36, SLC2A3, SLC39A10, SOX11, SPARC, SPINT2, STK39, TET1, TMEM200A, TOP2A, TPBG, TPM4, TRIM6, TTK, TUBA1A, TUBB2B, TUBB6, UCHL1, VCAN, VIM, ZIC2, ZNF462
Column: mmc6.xls-Cluster_9-Unnamed_0
Caption: Supplementary Table 6

Genes (231): ABAT, ABCA5, ABCA9, ABCB1, ABCC2, ABCC6, ABCG8, ABHD6, ABLIM3, ACADL, ACADSB, ACOX1, ACOX2, ACSM3, ACTR3C, ADHFE1, ADIRF, ADRB2, AGXT2, AHR, ALAS1, ALDH2, ALDH4A1, ALDH5A1, ALDH6A1, ANGPTL4, ANGPTL8, ANO1, APOC1, APOL1, AR, ARSL, ART4, ASB9, ASL, ASPA, ASS1, ATF5, BCO2, BDH1, C11orf96, C1QB, C1QC, CA5A, CAPN3, CCDC198, CD163, CD1D, CDO1, CES2, CLDN1, CLDN14, CLU, CNTN3, CPEB3, CPED1, CPN1, CSAD, CTSO, CTSS, CUX2, CXCL13, CYP27A1, CYP2A6, CYP2A7, CYP4A11, CYP4F11, CYP4F12, CYP7B1, DAO, DCXR, DECR1, DEFB1, DHODH, DNAJC12, DNASE1L3, DUSP10, ECHDC2, ECM2, EGR1, EGR2, ENPEP, ENTPD5, EPHX1, EPHX2, ETFDH, F7, F8, FAH, FCN2, FCN3, FMO4, FOSB, FUOM, FXYD1, FYB2, GADD45B, GADD45G, GATM, GCKR, GIMAP2, GLS2, GNE, GOLT1A, GPLD1, GPX2, GRB14, GREM2, GSAP, GSDMB, HBB, HLA-DPA1, HLA-DRA, HNMT, HPN, HYAL1, IFI27, IFI44, IFIT1, IGFALS, IL1RAP, INHBB, INHBE, IYD, JUN, KAT2B, KHK, KLF9, LDHD, LGALS4, LYSMD2, LYZ, MAFB, MAOA, MAOB, MASP2, MFSD2A, MLIP, MLXIPL, MMUT, MT1F, MT1G, MTARC2, MYOM1, N4BP2L1, NADK2, NDRG2, NFIA, NFIB, NFIC, NMRK1, NR0B2, NR1I2, NR4A2, NSUN6, NUPR1, OAS1, OGDHL, ONECUT2, PALMD, PAQR9, PBLD, PC, PDK4, PECR, PFKFB1, PHYH, PIK3C2G, PLA1A, PLAAT4, PLCG2, PNPO, PRAP1, PRODH2, PROZ, PXMP2, RBP5, RCL1, RIDA, RORC, RTP3, S100A8, S1PR1, SDS, SEC16B, SELE, SELENBP1, SERPINF1, SERPINF2, SGK2, SHBG, SHMT1, SKAP1, SLC17A1, SLC17A3, SLC22A3, SLC22A7, SLC27A2, SLC41A2, SLC47A1, SLC6A12, SMOC1, SORBS2, SRD5A2, ST6GAL1, STEAP3, SULT1A1, SULT1E1, SYBU, SYTL4, TBX15, TM4SF5, TMEM176A, TMEM220, TMT1A, TMT1B, TNFSF14, TPRG1, TRIM55, TRPM8, TSLP, TTC38, TTPA, TYROBP, UGT2A3, UGT2B17, XAF1, XDH, ZBTB20, ZMAT1, ZNF385B
Column: mmc6.xls-Cluster_10-Unnamed_0
Caption: Supplementary Table 6

Genes (402): AADAT, ABCB11, ABCC9, ABHD14B, ACACB, ACADM, ACADS, ACAT1, ACBD5, ACCS, ADAMTSL3, ADI1, ADRA1A, ADSS1, AGBL2, ALAD, ALDH1B1, AMT, ANGPTL1, ANXA9, AOPEP, APBB1IP, APOL3, ARHGEF26, ARID4A, ASB13, ATOH8, ATOSA, ATP2B2, ATP6V0E2, AVPR1A, BLVRB, BMAL1, BOK, BPHL, BST2, BTD, BTN3A3, C11orf71, C1QA, C1orf162, CA2, CARD16, CBR1, CCDC196, CCDC28A, CCL4, CCPG1, CCR1, CD36, CD5L, CDC37L1, CDHR2, CDHR5, CEBPB, CES3, CETP, CFAP70, CFL2, CHDH, CHN2, CISD3, CISH, CLDN2, CLEC4G, CLEC4M, CLK1, CLMN, CLYBL, CMBL, COPZ2, CPT1A, CPT2, CSRNP1, CTH, CTSD, CTSF, CXCL9, CYB5A, CYP4Z1, DCAF11, DCDC1, DCPS, DDT, DDX60, DENND2D, DEPP1, DHTKD1, DIRAS3, DNAJC25, DPYD, DSG1, DYNLT5, ECH1, ECHS1, ENDOG, ENO3, ENPP1, EPB41L4B, ERO1B, ETFBKMT, ETFRF1, ETNK2, ETS2, EVI2B, EXOC3L4, EXPH5, FAHD2A, FAM110C, FAM149A, FAM20A, FAM20C, FAM9B, FBXO31, FCAMR, FCGR3B, FCGRT, FES, FGF21, FGGY, FGL2, FITM1, FOXA3, FRY, FST, FTCDNL1, GALT, GAMT, GASK1A, GCDH, GCH1, GCLC, GFRA1, GGCX, GJB1, GK, GLT1D1, GLYCTK, GOT1, GPAM, GPD1, GPHN, GPNMB, GPR146, GPT, GPT2, GRAMD2B, GRAMD4, GRHPR, GSTT1, GSTZ1, HAAO, HAGH, HCFC2, HCLS1, HEPACAM, HIBADH, HIBCH, HINT2, HLA-DQA1, HLX, HOMER2, HSD17B3, HSD17B8, HSD3B7, HSPA1A, HSPA1B, HSPA6, HSPB9, HTR2B, HTRA1, ICAM3, IFI30, IFIT2, IFITM2, IGFBP2, IGFBP4, IGFLR1, IGSF6, IL17RB, IL1RN, IL33, IL7, INSIG1, INSR, IQGAP2, IRF7, IRS2, ITPR2, IVD, KCNN2, KCNT2, KDM8, KLF11, L3MBTL4, LACTB2, LCN12, LDLRAD4, LIME1, LONP2, LPXN, LRMDA, LRRC2, LRRK2, LTBR, LY96, LYVE1, MAN1C1, MAN2A2, MAP3K5, MAP3K7CL, MARCO, MASP1, MCCC1, MCEE, MGMT, MIA3, MLPH, MLYCD, MMAA, MMACHC, MOCOS, MOGAT1, MPEG1, MPPED1, MPST, MROH2A, MS4A4A, MS4A6A, MS4A7, MSRA, MT1X, MT4, MTHFD1, MTMR4, MYH3, MYLK, MYO1B, NAGS, NAPRT, NAT1, NCALD, NINJ2, NIT2, NKIRAS1, NPC1L1, NPW, NR3C2, NR5A2, NUDT13, NUDT6, NUDT7, OAF, OASL, OIT3, ONECUT1, OPLAH, ORMDL3, OSGIN1, PABPC1L, PALM2AKAP2, PAN2, PANK1, PAOX, PCBD1, PCK2, PCOLCE2, PCTP, PEMT, PEX11A, PEX11G, PHYHD1, PIGV, PIK3AP1, PILRB, PKLR, PLIN1, PLIN4, PLPP3, PLPPR1, POR, PPP1R1A, PRR18, PRSS53, PSD3, PSMA5, PSMB8, PSMB9, PTPRH, PYROXD2, QDPR, RAB17, RAB26, RAB40B, RAPH1, RDH12, REPS2, RHOB, RMDN2, RNF125, RNF130, RORA, RTP4, RXRA, SALL1, SCCPDH, SDC1, SDC2, SDSL, SEC14L2, SEC14L4, SELENOO, SEPSECS, SHANK3, SHE, SHFL, SHROOM1, SIGIRR, SIK1, SIK2, SIRT5, SLC17A4, SLC22A9, SLC23A2, SLC25A13, SLC25A15, SLC25A25, SLC25A27, SLC28A1, SLC30A1, SLC38A3, SLC43A1, SLC43A3, SLC4A4, SLC66A2, SLC6A16, SLC7A2, SMAP2, SMARCA2, SMIM24, SNORC, SNX10, SOD2, SORL1, SP140L, SPARCL1, SPATA6L, SPRYD4, SRD5A1, SS18L1, SUCNR1, SUGCT, SULT1A2, SYT17, TAPBPL, TAPT1, TBC1D8, TCP10L, TDRD6, TENM1, TENM2, TENT5C, THNSL1, THNSL2, THOP1, TIPE1, TKFC, TLR1, TLR3, TMCO6, TMEM131L, TMEM170B, TMEM192, TMEM205, TMEM53, TMEM86B, TMOD1, TNFRSF14, TNFRSF1B, TPMT, TPPP2, TRIM66, TRPV1, TSHZ2, TSKU, TSPO, TUBE1, TUT7, UAP1, UBXN8, UGT3A1, VMO1, VSIG4, WDR72, XYLB, ZC2HC1C, ZCCHC2, ZCCHC24, ZFP1, ZMYND12, ZNF280D, ZNF684
Column: mmc6.xls-Cluster_11-Unnamed_2
Caption: Supplementary Table 6

Genes (1249): AARS1, ABCE1, ABCF1, ABHD17B, ABTB3, ACIN1, ACOXL, ACSBG1, ACSL3, ACTMAP, ACTN3, ACTR3B, ACTR6, ADAMTS8, ADAT1, ADAT2, ADCY2, ADCY3, ADCY8, ADGRL2, ADRA2A, ADSS2, AEBP2, AFG2A, AFG2B, AFG3L2, AGBL5, AGK, AGO1, AGPS, AHCTF1, AHSA1, AIMP1, AIMP2, AJAP1, AKNA, ALG6, ALKBH8, AMER2, AMPH, ANAPC10, ANAPC15, ANAPC4, ANAPC7, ANGEL2, ANKDD1A, ANKLE1, ANKRD11, AP5M1, APOO, ARAP3, AREL1, ARFGEF1, ARGLU1, ARHGAP22, ARHGAP42, ARHGEF19, ARHGEF39, ARID1B, ARL13B, ARL6, ARMC8, ARSK, ASB3, ATAD2, ATCAY, ATG10, ATG3, ATG4C, ATM, ATP6V0A2, AURKC, AVL9, B3GALT1, B3GNT2, B9D1, BABAM1, BAG2, BAG5, BANF1, BBLN, BBS4, BCCIP, BCL11B, BCLAF1, BCOR, BDP1, BMAL2, BMS1, BOLA3, BPTF, BRCC3, BRD3, BRMS1L, BUD13, C17orf58, C18orf21, C1orf174, C1orf54, C1orf94, C21orf91, C2CD5, C2orf15, C2orf80, C9orf85, CAAP1, CACNA2D2, CACYBP, CADPS, CALN1, CAMKMT, CAMKV, CAMSAP1, CAPN15, CASC3, CASP8AP2, CBR3, CBX2, CCAR2, CCDC136, CCDC141, CCDC15, CCDC152, CCDC169, CCDC172, CCDC18, CCDC28B, CCDC51, CCDC59, CCDC66, CCHCR1, CCM2L, CCNB1IP1, CCP110, CCT5, CD320, CDC16, CDC5L, CDC73, CDH4, CDIN1, CDK12, CDK14, CDK5R1, CDK5RAP1, CDKAL1, CECR2, CELF5, CELSR2, CENPI, CENPO, CENPV, CEP128, CEP162, CEP20, CEP295, CEP44, CEP72, CEP76, CEP83, CFAP20DC, CFAP97, CFDP1, CGAS, CH25H, CHAC2, CHAF1B, CHCHD6, CHD1, CHGA, CHM, CHORDC1, CHRNA9, CHST4, CHTF18, CLASP2, CLN6, CLNS1A, CLP1, CLSPN, CNFN, CNKSR2, CNOT10, CNRIP1, CNTN1, CNTRL, COA6, COA7, COIL, COL26A1, COL9A1, COMMD10, COMMD4, COPS8, COPS9, COQ2, CPNE4, CR2, CRACR2B, CRAMP1, CREB1, CRIP3, CRKL, CSNK1G2, CSPG5, CSTF3, CTCF, CTCFL, CTPS1, CUL1, CUL2, CWC22, CXCL12, CYP27C1, CYP2S1, DARS2, DAXX, DAZAP1, DBR1, DCAF17, DCUN1D5, DDX1, DDX10, DDX18, DDX27, DDX3X, DDX46, DDX52, DDX55, DEAF1, DEPDC4, DHRS13, DHX29, DHX33, DHX57, DIS3L, DMAC1, DMC1, DMTF1, DNAAF10, DNAJA2, DNAJB5, DNAJC2, DNLZ, DNTTIP1, DNTTIP2, DOCK3, DPH2, DPH5, DPM1, DPYSL4, DRAP1, DSEL, DSTYK, DUS4L, DYDC2, DZANK1, EAF2, EARS2, EBNA1BP2, ECD, ECPAS, EED, EHMT1, EHMT2, EID1, EID3, EIF2AK2, EIF2S2, EIF3A, EIF3B, EIF3G, EIF4E, EIF5A, EIF5B, ELAC2, ELOVL6, EME1, ENOX2, ENSA, EP300, EP400, EPHA1, ERCC3, ERCC8, ESF1, ESYT3, ETAA1, ETV1, ETV4, ETV5, EWSR1, EXOSC1, EXOSC10, EXOSC3, EXOSC5, EXOSC7, EXTL2, FABP3, FABP6, FADS2, FAM117A, FAM131B, FAM133A, FAM184A, FAM234B, FANCE, FANCL, FANCM, FARSA, FASTKD1, FBLL1, FBXL19, FBXO46, FCF1, FDPS, FEM1A, FER, FERRY3, FGD5, FGF12, FGF13, FGF19, FGF8, FHL1, FILIP1, FIRRM, FKBP3, FKBP4, FKTN, FLAD1, FOXD3, FOXL2, FRAT2, FSD1, FTSJ3, FUS, FUT1, FUT9, GABPB1, GABRA5, GADD45GIP1, GAL3ST4, GALNT17, GAREM2, GARIN1B, GDPD2, GEMIN4, GET3, GID8, GLI1, GMEB1, GNA14, GNG11, GNL3L, GPBP1, GPC2, GPR137C, GPR176, GPRASP3, GRM3, GRSF1, GRWD1, GSPT1, GSPT2, GTF2A1, GTF2H4, GTF3C3, GTPBP8, GUF1, GYG2, H1-1, H1-4, H2AC17, H4C6, HARS1, HAT1, HAUS2, HAUS7, HAUS8, HDAC1, HDGFL2, HDX, HEATR3, HEATR5A, HECTD2, HELB, HEMK2, HERC2, HERC6, HHLA1, HIRA, HLTF, HMBS, HMCN1, HMG20A, HMGCS1, HMGN5, HMX2, HNRNPF, HNRNPH1, HNRNPH3, HNRNPK, HPS3, HRK, HS3ST5, HSD11B2, HSP90AA1, HSPA9, HSPBAP1, HTR2C, HYLS1, HYOU1, ICA1L, ICE2, ICMT, IFT56, IFT81, IGSF11, IGSF21, IGSF9B, IL12A, IMPA2, IMPACT, INCENP, ING3, ING5, INIP, INPP4A, IPO9, IRF2BPL, ISCA2, IZUMO2, JADE2, JAKMIP1, JAKMIP2, JAM2, JPH4, KANSL2, KATNA1, KATNB1, KBTBD2, KBTBD6, KBTBD7, KCNH8, KCTD2, KDM2B, KDM4A, KDM6A, KHDC4, KHDRBS3, KHSRP, KIAA0753, KIF1B, KIN, KIZ, KLF7, KLHL34, KLHL4, KLHL42, KMT2A, KPNA5, KPNA6, KPTN, KRR1, KRTCAP3, KXD1, LAGE3, LAMA2, LAMTOR4, LARGE2, LARS2, LAS1L, LASP1NB, LBR, LCMT2, LEO1, LFNG, LHFPL4, LHX1, LHX2, LIG1, LIG3, LMBR1, LONRF1, LRIF1, LRPPRC, LRRC17, LRRC3B, LRRC8A, LRRC8D, LSM3, LSM6, LTV1, LUC7L, LUC7L3, LYN, LYPLA1, LYPLA2, LYRM4, LYSET, MACF1, MAEA, MAGI2, MAL2, MAP2K6, MAP3K4, MAP7, MAP7D3, MAPK12, MARS2, MAT2A, MBTD1, MCAM, MCMBP, MCPH1, MCUR1, MDC1, MDGA2, MEA1, MED1, MED14, MED20, MED21, MED24, MED4, MED6, METAP2, METTL1, METTL13, METTL18, METTL22, METTL4, METTL6, MGA, MIOS, MIPOL1, MIX23, MLH1, MNAT1, MORC2, MPHOSPH10, MPHOSPH9, MPPED2, MPV17L2, MRGBP, MRGPRF, MRM2, MRPL1, MRPL11, MRPL13, MRPL15, MRPL21, MRPL30, MRPL39, MRPL42, MRPL44, MRPL45, MRPL52, MRPL9, MRPS17, MRPS21, MRPS27, MRPS30, MRPS34, MRPS9, MRTO4, MSANTD2, MTA1, MTAP, MTBP, MTCL2, MTCL3, MTFP1, MTNAP1, MTOR, MTPAP, MTREX, MTX2, MUTYH, MYBBP1A, MYBL1, MYBPC2, MYG1, MYH2, MYO19, MYO5C, MYOCD, MYSM1, N4BP3, NAA16, NAA50, NABP2, NAF1, NALF2, NAP1L4, NARS2, NCAPD3, NCBP1, NCOA5, NDUFAB1, NDUFAF7, NDUFS6, NECAB1, NEK1, NEK3, NEMP1, NETO1, NFATC2IP, NFXL1, NFYB, NGRN, NHEJ1, NHLH2, NHP2, NINL, NIPBL, NKAIN1, NLE1, NLGN4Y, NLK, NLN, NME7, NNAT, NOC3L, NOC4L, NOL11, NOL8, NOL9, NOM1, NONO, NOP10, NOP58, NOPCHAP1, NOSIP, NPAT, NPTX1, NPY1R, NREP, NRG3, NRIP3, NSMCE3, NUCKS1, NUDC, NUDCD2, NUFIP2, NUP153, NUP35, NUP50, NUP62, NUP62CL, NUP85, NXT2, OAZ2, ODAD2, OPA1, ORC2, ORC3, ORC4, OSBPL1A, OSGEPL1, P2RX5, PABPC4, PAGR1, PAIP2, PAK3, PALB2, PANK2, PAPLN, PAQR4, PAQR5, PARN, PARP2, PASK, PAXBP1, PAXIP1, PBX4, PCDHB3, PCID2, PCNX2, PCSK1, PDCD11, PDCD2, PDCD7, PDE6D, PDHB, PDK1, PDP2, PDPR, PDRG1, PDS5B, PDZD2, PDZD4, PELP1, PGAP4, PGBD1, PGBD5, PGP, PHAX, PHB2, PHF13, PHF20, PHF21B, PHF23, PHGDH, PHOSPHO2, PIAS2, PIERCE1, PIM1, PINX1, PIR, PKP4, PLAA, PLAAT5, PLBD1, PLCB3, PLCH1, PLEKHG4, PLEKHG4B, PLPPR4, PLPPR5, PLRG1, PMCH, PMEL, PNISR, PNKP, PNN, POC1A, POC5, POLE3, POLG2, POLR1A, POLR1B, POLR1F, POLR1H, POLR2D, POLR3E, POLR3K, POP7, POU2F1, PPCDC, PPM1B, PPM1D, PPM1N, PPOX, PPP1R16B, PPP1R26, PPP2CA, PPP2R2C, PPP2R3B, PPP4R4, PPP6C, PPWD1, PRAC1, PRCC, PRDM5, PRDX1, PREP, PREX1, PRKG1, PRKRA, PRODH, PRP4K, PRPF31, PRPF38B, PRPF39, PRPF4, PRPS2, PRRT3, PSAT1, PSMA3, PSMB6, PSMC4, PSMC5, PSMD12, PSMD3, PSMD4, PSMD6, PSME4, PSMG1, PTAR1, PTCD2, PTCH1, PTPN2, PTPN4, PTPRD, PURG, PUS1, PWP1, PWP2, PYCARD, PYCR2, QRICH1, QRSL1, QTMAN, RAB42, RAB5A, RAC3, RAD18, RAD51C, RAD54B, RAI14, RANBP1, RANBP2, RASGRP2, RASSF2, RBBP5, RBFOX3, RBM17, RBM25, RBM26, RBM27, RBM28, RBM4, RBM41, RBM46, RBMXL1, RBP7, RCBTB2, RCHY1, RCOR2, RECQL4, RFC1, RFC5, RFX3, RFXANK, RHEB, RHEBL1, RHOT1, RIMOC1, RMI1, RMND5B, RNASEH1, RNASEH2B, RND2, RNF166, RNF20, RNF220, RNGTT, RO60, RPA2, RPAP2, RPE, RPF1, RPGR, RPIA, RPP25, RPP30, RPP40, RPS27A, RPUSD2, RPUSD3, RPUSD4, RRP12, RRP1B, RSF1, RSRC2, RSU1, RTN3, RTN4IP1, RTN4R, RTP1, RUBCNL, RUVBL2, SACM1L, SAMD13, SAMD3, SAMHD1, SAMM50, SAP30, SARS2, SART1, SATB2, SAV1, SCAI, SCLT1, SCNN1G, SCRIB, SDAD1, SEH1L, SENP6, SENP8, SERBP1, SERPINB4, SETD4, SETMAR, SF3A1, SF3A2, SF3A3, SF3B1, SF3B2, SF3B3, SFMBT2, SGO1, SH2B3, SH2D5, SHPRH, SHQ1, SIN3A, SIRT1, SIX3, SIX6, SKIC3, SLAIN1, SLC12A1, SLC16A1, SLC18A2, SLC18B1, SLC20A1, SLC25A19, SLC25A29, SLC25A53, SLC29A2, SLC2A6, SLC35B4, SLC35D3, SLC35E2B, SLC35E4, SLC38A9, SLC41A1, SLC4A11, SLC66A3, SLC68A1, SLC71A1, SLFN13, SLTM, SMC6, SMIM20, SMYD4, SNRNP200, SNRNP25, SNRPD3, SNTG2, SNW1, SOCS1, SOX12, SPATA6, SPIDR, SPINDOC, SPRY4, SRBD1, SRD5A3, SRFBP1, SRPK1, SRRD, SRRM1, SRRT, SRSF1, SRSF10, SS18L2, ST8SIA1, STAC, STAG2, STARD7, STAU2, STEAP1B, STK25, STK4, STOML2, STRN, STX16, SUDS3, SUGT1, SUMO1, SURF2, SURF6, SUZ12, SYNCRIP, SYT11, TAF1D, TAF5L, TAF9B, TALDO1, TAMM41, TARBP1, TARBP2, TARDBP, TBCE, TBPL1, TCF24, TCOF1, TCP1, TDRKH, TESC, TESMIN, TEX14, TEX15, TFAM, TFB1M, TFCP2, TFDP1, TFDP2, TGIF2, THAP1, THAP10, THAP11, THAP9, THBS4, THOC1, THOC5, THOC6, THOC7, THRAP3, THSD7B, THUMPD2, TIA1, TICRR, TIGD7, TIMCC, TIMELESS, TIMM13, TIMM23, TIMM44, TIMM50, TIMMDC1, TLE4, TLK1, TLK2, TMEM121B, TMEM126B, TMEM160, TMEM201, TMEM232, TMEM268, TMEM39B, TMEM74, TMEM97, TMPO, TMTC4, TNFRSF10A, TNFRSF11A, TNFRSF8, TNIK, TNKS2, TNPO3, TOMM22, TOMM7, TOP1, TOPORS, TP53, TP53BP1, TPRKB, TRA2A, TRA2B, TRAIP, TRAPPC13, TRIM33, TRIM36, TRIM37, TRIM39, TRIT1, TRMT1, TRMT10C, TRMT112, TRMT13, TRMT5, TRMT61B, TRNAU1AP, TRNT1, TRPC4, TRPC6, TRRAP, TSEN15, TSEN2, TSLIG1, TSLIG3A, TSN, TSPYL4, TTC1, TTC5, TTI1, TTI2, TTLL4, TTLL5, TTN, TTYH1, TUBA4A, TUBGCP4, TUFM, TXLNG, TXNL4A, TYW2, U2SURP, UBA3, UBE2G1, UBE2O, UBE4B, UBN2, UBP1, UBR7, UCHL3, UCP2, UFD1, UHRF2, UIMC1, UNC13B, UNC5B, UNKL, UPF3A, UPP1, UPRT, URI1, USP13, USP33, USP37, USP39, USP45, USP48, USP7, USP9X, UTF1, UTP11, UTP14A, UTP18, UTP3, UTP6, VCF1, VCP, VDAC3, VENTX, VEZF1, VMA21, VPS33A, VPS45, WASF3, WASHC4, WASHC5, WDCP, WDR17, WDR3, WDR36, WDR4, WDR43, WDR46, WDR5, WDR70, WDR73, WDR74, WDR89, WEE1, WRAP53, WRAP73, WSCD1, WTAP, XPO4, XPO6, XPO7, XRCC1, XRCC5, XRN2, YAE1, YEATS4, YRDC, ZBBX, ZBTB2, ZBTB24, ZBTB3, ZBTB35, ZBTB39, ZBTB44, ZBTB8B, ZC3H4, ZC3HAV1, ZC3HC1, ZDHHC15, ZDHHC16, ZDHHC2, ZDHHC22, ZFP62, ZFP69, ZFR2, ZFYVE21, ZIC5, ZKSCAN5, ZKSCAN7, ZMAT4, ZMYM1, ZMYM2, ZMYM4, ZMYND19, ZNF106, ZNF12, ZNF175, ZNF180, ZNF202, ZNF211, ZNF217, ZNF22, ZNF227, ZNF232, ZNF248, ZNF257, ZNF268, ZNF281, ZNF283, ZNF287, ZNF296, ZNF30, ZNF311, ZNF326, ZNF329, ZNF334, ZNF33B, ZNF391, ZNF394, ZNF397, ZNF416, ZNF420, ZNF45, ZNF470, ZNF48, ZNF483, ZNF485, ZNF512, ZNF519, ZNF559, ZNF560, ZNF561, ZNF566, ZNF569, ZNF573, ZNF577, ZNF585A, ZNF586, ZNF618, ZNF620, ZNF627, ZNF695, ZNF697, ZNF701, ZNF718, ZNF749, ZNF766, ZNF770, ZNF775, ZNF786, ZNF792, ZNF8, ZNF829, ZNF84, ZNF879, ZNF891, ZNF99, ZNRD2, ZSCAN16, ZSCAN2, ZSCAN29, ZSCAN5A, ZSCAN9
Column: mmc6.xls-Cluster_12-Unnamed_0
Caption: Supplementary Table 6

Genes (681): ABCA7, ABI3BP, ACBD3, ADAMTS6, ADGRB3, ADGRF4, AGPAT1, AHCYL1, AHNAK2, AJUBA, AK4, AKAP19, AKAP5, AKAP7, ALG1, ALOX15B, ANKMY2, ANKRD13A, ANKRD13C, ANKRD29, ANKRD40CL, ANKRD6, ANO6, ANXA11, AP1S1, APH1B, APOBEC1, APOBEC3C, AQP10, ARB2A, ARHGAP18, ARHGEF18, ARHGEF5, ARL15, ARL2BP, ARL6IP5, ARL8B, ARMCX3, ARPC1B, ARSJ, ASPH, ATAD1, ATP10A, ATP11B, ATP2B1, ATP2B4, ATP6V0D1, ATP6V1B2, ATP6V1D, ATP6V1F, B3GLCT, B3GNT9, B4GALT4, BAG3, BBOF1, BBS2, BCAR3, BCAT2, BCL2L14, BCLAF3, BICC1, BIN1, BMF, BMP4, BMP6, BMPR1B, BNIP3L, BST1, BTBD1, BTN2A1, C1orf122, C1orf210, C5orf15, CA12, CA13, CA3, CAB39, CAB39L, CAPN14, CASP5, CASTOR1, CBFB, CCDC126, CCDC32, CCL2, CCN1, CCR6, CCRL2, CD46, CD55, CD58, CD63, CDC42EP2, CDC42SE2, CDC50A, CDCP1, CDH1, CDH2, CDH7, CDKN2B, CDV3, CEACAM5, CEMIP2, CEP112, CEP19, CEP350, CERS6, CFTR, CHMP5, CHSY3, CLCN3, CLIC5, CLIC6, CLIP4, CLTB, CMAS, CNEP1R1, CNNM4, CNPY1, COG5, COG6, COL17A1, COL4A4, COL6A2, COMMD8, COPB1, COX19, CPD, CREB3, CREB3L2, CRYBG2, CSNK2A2, CSRP3, CSTB, CTSE, CTTN, CUBN, CUL4B, CYB561D1, CYFIP1, CYP2R1, CYS1, DAG1, DDHD2, DDIT4, DENND1A, DHDH, DHRS11, DHX32, DIO3, DISP2, DLG1, DNAAF9, DNAH12, DNAJB14, DNAJC13, DNAJC15, DNASE1, DNASE1L1, DOK4, DQX1, DRAM1, DRAM2, DSP, DTX4, DUOX1, DUOXA2, DYNC2LI1, DYNLRB1, EBF1, EBF3, EDA, EDN1, EEF1A2, EFEMP2, EHD1, ELMOD2, ELOVL1, EMC1, EMILIN2, EMP3, EMX2, ENC1, ENTPD4, ENTPD7, EPB41L1, EPB41L4A, EPHA2, EPS15, ERBB4, ESRRG, ETNK1, EVA1B, EXOC1, EXOC8, EXT2, F11R, FAF2, FAM168B, FAM20B, FAM219A, FAM43A, FAM50A, FANK1, FBLN2, FBXO2, FBXO34, FEM1B, FEZ2, FEZF2, FGF9, FLNB, FMN2, FNTA, FOLR1, FOXD1, FOXJ2, FRMD3, FRMD6, FSTL3, FTH1, FUCA2, FUT2, GAB1, GAL3ST1, GALC, GALNT18, GAS6, GASK1B, GBF1, GLB1, GLIPR1, GMPR, GNA11, GNG12, GNPAT, GP2, GPA33, GPC5, GPC6, GPCPD1, GPRIN2, GRK5, GSN, GSTM3, GXYLT1, H3C4, H4C8, HES4, HEXB, HHIP, HHLA2, HIVEP2, HKDC1, HLA-DPB1, HOOK3, HOXA3, HS2ST1, HSD17B12, IDH3A, IER5, IFI27L1, IFI27L2, IFNGR2, IGFL2, IL15, IL18, IL1A, ILDR2, INMT, INSC, ITGB8, ITPKA, ITPKC, JAG2, JAK2, JCAD, JOSD1, JUP, KCNJ13, KCNK15, KCTD11, KIAA0319, KIAA1191, KIAA2013, KLHDC8B, KLHL41, KRT15, KRT20, KRT23, KRTAP2-3, LAMC2, LAMTOR3, LARP4B, LEF1, LGALS14, LGI4, LIN37, LINGO2, LOXL4, LPCAT2, LPP, LRATD1, LRP10, LRP11, LRPAP1, LRRC66, LZIC, LZTS3, MAB21L1, MAB21L2, MAGED1, MALT1, MAN2A1, MANBA, MAP1LC3B, MAP3K1, MARVELD3, MAVS, MBD5, MCFD2, MDFI, MED10, MED13L, MFSD11, MITF, MMP10, MMP14, MMP7, MOSPD2, MROH1, MRPS26, MTMR11, MUC1, MXRA8, MYH4, MYH9, MYL12B, MYO1A, MYO1D, MYO6, MYO7B, MYRFL, NABP1, NAPB, NAPG, NCSTN, NECAP2, NELL1, NHSL3, NIPAL3, NKAIN3, NKAIN4, NKIRAS2, NME6, NPC2, NRCAM, NRN1, NTNG1, NUAK2, NUDT4, NUMBL, OAT, ODAPH, OFD1, OLAH, OPN3, ORMDL2, OSTM1, OVOL1, P2RY6, P3H1, PACSIN2, PALS1, PAQR7, PARD6B, PARVA, PCDHB7, PCMT1, PCP4, PDE3A, PDE6A, PDLIM4, PDXK, PEDS1, PFKFB3, PFKFB4, PGAP6, PGM3, PI3, PIAS1, PIEZO1, PIGC, PIP4K2C, PITPNA, PITX1, PKP2, PLAUR, PLCXD3, PLEKHB1, PLEKHG6, PLOD3, PLPP4, PLXNC1, PM20D2, POGLUT3, POLE4, POU2AF3, PPIC, PPP1R13L, PPP1R14C, PPP3CA, PPP4R2, PRELID2, PRKAA2, PRKCD, PRKCE, PRNP, PRR5L, PRRC1, PRRG1, PRSS1, PRSS3, PRXL2C, PSEN1, PTGER4, PTHLH, PTPRE, PTTG1IP, RAB10, RAB11FIP5, RAB3D, RAB3IP, RAB5B, RAB9A, RAB9B, RABAC1, RABIF, RAI2, RALB, RAP2C, RARS2, RASA2, RASEF, RASL11A, RASSF6, RBM24, RBMS2, RCAN3, RELL1, REM2, RGL1, RGS2, RHOBTB2, RHOF, RHOG, RHPN2, RIC8A, RILPL1, RIPK3, RIT1, RNF141, RNF157, RNF183, RNF186, RNF19B, RNF6, RNPEP, ROBO2, RP2, RRAGC, RSPH1, RSPH3, RTCA, RTL8C, RWDD2A, S100A13, S100A3, S100G, SACK1B, SAMD8, SCD5, SCIN, SCMH1, SCN3A, SCOC, SDF2, SDK2, SDR16C5, SEC13, SEC23A, SEC24A, SEMA3B, SENP7, SERP2, SERPINB6, SEZ6L2, SFI1, SFTA2, SGIP1, SH3GLB1, SH3KBP1, SH3RF1, SH3RF2, SH3RF3, SHC4, SHISA5, SHROOM2, SHROOM3, SI, SIMC1, SIPA1L1, SIRAL2, SKAP2, SLC10A3, SLC17A5, SLC18A1, SLC22A4, SLC25A43, SLC25A51, SLC26A11, SLC26A4, SLC26A6, SLC2A12, SLC30A5, SLC30A7, SLC35E1, SLC36A1, SLC39A7, SLC44A4, SLC49A4, SLC50A1, SLC5A3, SLC61A1, SLC66A1, SLC6A4, SLFN5, SLIT3, SMAD9, SMAGP, SMARCA1, SMIM17, SNRNP27, SNX24, SNX25, SNX30, SNX8, SOS1, SOST, SOSTDC1, SOX9, SPAG4, SPATA7, SPIRE1, SPOPL, SPRR1B, SPTAN1, SPX, SSR1, SSR2, ST14, STK17B, STK38, STX12, STX7, STXBP5, SULT1C2, SUMO3, SUSD2, SYPL1, TACC1, TAF13, TAGLN2, TANC1, TBC1D13, TBC1D19, TBL1X, TBL2, TCF7L2, TCN1, TCN2, TCP11L1, TCTN3, TEAD1, TEP1, TFAP2B, TFCP2L1, TFEC, TFF2, TFF3, TGFB1, TGFB2, THAP2, THSD7A, TJP3, TM2D1, TM2D2, TM4SF18, TM9SF3, TMC5, TMC7, TMCC3, TMED9, TMEM101, TMEM106C, TMEM141, TMEM163, TMEM167B, TMEM169, TMEM17, TMEM181, TMEM185A, TMEM185B, TMEM245, TMEM267, TMEM41A, TMEM43, TMEM52B, TMEM92, TMF1, TMOD3, TNFRSF10C, TNFRSF19, TNIP2, TOP6BL, TOR4A, TRAF3, TRAM1, TRAPPC1, TRIM21, TRIM31, TRIM58, TRIM68, TRIM9, TRIP4, TRPM6, TSPAN7, TTC13, TTC39B, TUBAL3, TUBGCP5, TULP4, UACA, UBE2E2, UBE2J1, UEVLD, UGGT2, ULK2, UNC119, UNC13C, UPK1B, USP53, VAMP3, VILL, VPS26A, VPS35L, WDR20, WIPF2, WIPI1, WWC1, WWTR1, XK, YIPF5, ZBTB1, ZBTB4, ZDHHC21, ZDHHC3, ZDHHC7, ZFP30, ZMAT3, ZNF189, ZNF222, ZNF223, ZNF514, ZNF516, ZNF557, ZNF600, ZNF615, ZNF655, ZNF764, ZNF91
Column: mmc6.xls-Cluster_13-Unnamed_0
Caption: Supplementary Table 6

Genes (680): A2ML1, AASDH, AASS, ABCA3, ACAA2, ACTRT3, ADH5, AIFM1, AKAP17A, AKAP8L, ALDH7A1, ALKBH2, ALS2, AMY2B, ANKHD1, ANKRD12, ANKRD28, ANKRD30BL, ANKRD35, ANKZF1, ANTKMT, AP1AR, ARHGAP12, ARHGAP42, ARHGEF6, ARMC10, ASB7, ASH1L, ASTE1, ATG16L1, ATMIN, ATP11C, ATP13A3, ATP23, ATP5F1D, ATP5IF1, ATPAF2, ATPSCKMT, ATR, ATXN3, AUH, AUP1, AURKAIP1, AVEN, BACH2, BAG1, BAG6, BANP, BAZ2B, BBS10, BCS1L, BICRAL, BID, BMERB1, BNIP2, BORCS8, BRD1, BRD10, C14orf93, C15orf40, C19orf81, C1GALT1C1, C2CD4B, C6orf136, C9orf78, CABLES1, CADPS2, CAND2, CARD10, CARMIL3, CCDC106, CCDC121, CCDC150, CCDC22, CCDC25, CCDC47, CCDC82, CCDC91, CCL28, CCND1, CCNH, CDC14B, CDC42BPA, CDK2AP2, CDRT15L2, CEBPZOS, CEMP1, CENATAC, CENPC, CEP43, CEP57, CEP63, CEP70, CFAP418, CHCHD2, CHCHD5, CIPC, CIRSR, CKLF, CLASRP, CLCC1, CLK2, CLPX, CMC1, CMC2, CMTR2, CNPPD1, COA3, COASY, COBL, COMTD1, COPRS, COQ10B, COQ3, CPNE1, CREB3L4, CRYBA1, CSK, CYBC1, CYCS, CYFIP2, CYP20A1, CYP2U1, DAPK1, DBT, DCLRE1A, DDB2, DDX59, DELE1, DFFB, DHX16, DLL1, DMXL1, DMXL2, DNAJA3, DNAJC17, DNAJC24, DOCK2, DOCK4, DOHH, DOP1A, DPAGT1, DPEP3, DUS1L, DUS3L, DVL1, DYNC2I2, DYNLL2, ECHDC1, ECSIT, EEA1, EEF1AKMT2, EEIG1, EFR3A, EIF2AK4, EIF4G1, ELMO3, ELOF1, ENTR1, ENY2, EPC2, ERCC2, ERF, ERP29, ESRRA, EVA1C, EXOC6, FAM111A, FAM120A, FAM120C, FAM124B, FAM174C, FAM221A, FAM229B, FAM24B, FAM53A, FAM76B, FAN1, FARS2, FAT4, FBRSL1, FBXL5, FBXW2, FDXR, FERMT2, FGFR1OP2, FOXRED1, FRG1, FUZ, FYN, GATB, GATD1, GBX2, GCC2, GCNA, GEMIN6, GEN1, GET4, GFM1, GFUS, GIGYF1, GIN1, GLDC, GLRX5, GMDS, GMPPA, GNG7, GON7, GRIPAP1, GRPEL1, GSTA4, GSTO2, GTPBP10, GTPBP6, H2AZ2, HACL1, HDHD2, HDHD5, HEATR5B, HECTD1, HELZ, HEXIM2, HLA-A, HMG20B, HMGB1, HNRNPA2B1, HNRNPCL1, HNRNPU, HPRT1, HSCB, HSPB2, HTATIP2, HUS1, ICAM5, IFRD2, IFT172, IFT70A, IFT74, IGSF9, IL34, ILKAP, IMMP1L, IMP3, IMP4, INTS7, IQCC, ISCA1, JAZF1, JMY, JSRP1, KANK3, KCNK5, KCTD3, KEAP1, KICS2, KIF21A, KIF22, KIF3B, KLHDC9, KLHL21, KMT2C, KMT2E, KRIT1, KTN1, L2HGDH, LAMP1, LARP4, LARP7, LENG1, LIAS, LIPT1, LITAF, LMO2, LMTK2, LNP1, LONP1, LRIG1, LRRC20, LRRC40, LRRC45, LRWD1, LSG1, LSS, LTAP1, LYRM7, M6PR, MAP1S, MAP4K1, MAT2B, MATK, MBD4, MBOAT1, METRN, METTL14, METTL15, METTL23, METTL25, MFSD8, MIB2, MICA, MIGA2, MIMS1, MINDY3, MINPP1, MKKS, MMP11, MORC3, MORN2, MOSMO, MPG, MPHOSPH8, MPLKIP, MRM3, MRPL12, MRPL16, MRPL23, MRPL32, MRPL35, MRPL37, MRPL58, MRPS11, MRPS14, MRPS18B, MRPS25, MRPS28, MRPS31, MSH3, MSL2, MTERF3, MTFMT, MTG1, MTIF2, MTO1, MTRES1, MTRF1, MTRR, MYC, MYO1E, N4BP2L2, NAA20, NAA30, NACC1, NDUFAF4, NDUFAF6, NDUFAF8, NDUFB1, NDUFB7, NDUFS1, NDUFS2, NDUFV1, NDUFV3, NEB, NECTIN3, NEK4, NELFCD, NFE2L1, NKTR, NMD3, NMRAL1, NOC2L, NOP14, NOXO1, NPAS1, NQO2, NRBF2, NRROS, NSMCE4A, NSRP1, NSUN2, NSUN3, NT5DC1, NUDT12, NUDT5, NUDT9, NUP210, NUP88, NUP98, OARD1, OCIAD2, ODR4, OMA1, ORC5, OSBPL11, OSBPL6, OSGEP, OTOGL, OXNAD1, PAF1, PAFAH2, PAGE5, PARD6A, PBX3, PCBD2, PCMTD2, PDCD5, PDE4B, PDIA4, PDSS2, PDZD8, PET100, PEX1, PEX10, PEX3, PGBD2, PHACTR4, PHB1, PHC3, PHF3, PHLPP1, PHRF1, PIBF1, PIGA, PIGK, PIGM, PIH1D1, PIK3R4, PIN4, PIWIL2, PKD2, PLA2G7, PLAAT3, PLPP1, POLD2, POLR1E, POLR2F, POLR2I, POLR3B, POP5, PPARGC1B, PPIF, PPM1A, PPP1R12C, PPP1R15B, PPP3R1, PPTC7, PQBP1, PROK2, PRPF18, PRPF3, PRRC2A, PSMB10, PSMC3, PSMD5, PSMG4, PTCD3, PTEN, PTGR2, PTPN6, PTPRK, QKI, R3HDM2, RAB6A, RAD50, RALGAPA1, RANBP6, RB1CC1, RBBP9, RBFA, RBM10, RBM48, RBM6, RC3H1, RCOR3, RELCH, REV1, RGMB, RHOV, RICTOR, RIGI, RMND1, RMND5A, RNF126, RNF169, RNLS, ROBO3, RPA3, RPS6KB1, RRAGD, RRN3, RSBN1L, RSKR, RUFY3, SAFB, SAFB2, SAP30L, SCAND1, SCAP, SCG5, SCPEP1, SDCCAG8, SDF2L1, SDHAF4, SECISBP2, SELENOI, SETD1A, SETD1B, SETD6, SETDB2, SFXN4, SH3BP4, SHMT2, SIPA1, SIVA1, SLC16A10, SLC25A1, SLC25A32, SLC25A33, SLC25A38, SLC25A46, SLC29A4, SLC31A1, SLC33A2, SLC35G2, SLC38A6, SLC49A3, SLC4A1AP, SLCO1A2, SLX4IP, SLX9, SMAD1, SMARCD2, SMG1, SMG5, SMIM11, SMIM7, SNAPC4, SNIP1, SNRNP35, SNRNP48, SNRNP70, SNX9, SPEN, SPG7, SPRED2, SRSF6, SSBP3, STAC3, STEAP2, STK36, SWSAP1, SYNE4, SYNJ2BP, TAB2, TADA1, TAF15, TBC1D15, TBC1D23, TBC1D24, TBC1D4, TBCK, TBK1, TCFL5, TENT2, TENT4A, TENT4B, TFB2M, TFIP11, THAP4, THEMIS2, THUMPD3, THYN1, TIMM10, TIMM8A, TLCD3B, TLE2, TM7SF3, TMEM129, TMEM138, TMEM161B, TMEM177, TMEM218, TMEM33, TMEM42, TMEM60, TMEM91, TNFRSF11B, TNFSF11, TNRC6A, TNRC6B, TONSL, TOP1MT, TOR3A, TOX3, TPCN2, TPD52, TPP2, TRAP1, TRAPPC10, TRAPPC5, TRAPPC6A, TRAPPC8, TRIM22, TRIM41, TRIP11, TRIP6, TRIR, TRMT11, TRMT1L, TRPM7, TRPV5, TRUB2, TSFM, TSR3, TSSC4, TSTD1, TSTD2, TTC33, TTC8, TUBGCP3, TUBGCP6, TUT1, TXNDC16, UBA5, UBE2G2, UBXN2B, UGP2, ULK1, UPF2, UQCC5, UROD, USF3, USP16, USP31, USP32, USP43, USP6NL, USPL1, UTP14C, UTP25, UVRAG, UVSSA, VAMP4, VPS13A, VPS13D, WBP4, WDR19, WDR33, WDR44, WDR7, WDR90, WNT8B, XIAP, YBEY, YES1, YTHDC2, ZBED1, ZBTB14, ZBTB21, ZBTB49, ZC3H14, ZCCHC14, ZCCHC8, ZDHHC11, ZDHHC23, ZDHHC6, ZFAND4, ZFPL1, ZFY, ZHX2, ZNF182, ZNF205, ZNF32, ZNF33A, ZNF350, ZNF367, ZNF37A, ZNF383, ZNF511, ZNF512B, ZNF513, ZNF562, ZNF700, ZNF75A, ZNF75D, ZNF768, ZNF787, ZNF789, ZNRF3, ZYG11A, ZYG11B
Column: mmc6.xls-Cluster_14-Unnamed_0
Caption: Supplementary Table 6

Paper: PMC4580233 (part 2 of 3)
